Source: Rummagene, which extracts columns of genes from supplementary tables. Genes are given as human symbols even where the study used another organism, and not in the table's order.

Genes (450): ABAT, ABCA1, ACADVL, ACAT1, ACTN2, ACTR3C, ADGRG1, ADIPOQ, ADNP, ADRB3, AGTR1, AIF1, AIFM1, AKR1C2, AKT1, ALOX12, ALOX15, AMER2, ANO6, ANP32A, APOA2, ARHGEF5, ATG5, ATP4B, ATP5MC1, ATP6AP1, ATP6V0A2, ATP6V1B1, ATP6V1E1, AVPR2, BCAS3, BMP10, BMP4, BMP5, BMP7, BPI, BRPF3, BTC, BTG2, C3, C5AR1, CABP4, CACNA1G, CACNA1H, CALR, CAMK1, CAPN3, CARD11, CASP2, CAV1, CCK, CCL28, CCL8, CCNDBP1, CD74, CDC6, CDKL5, CDON, CDT1, CEP290, CHD7, CITED1, CLDN5, CLEC12B, CLEC4D, COLEC12, COX18, CPEB1, CTSW, CTSZ, CX3CL1, CXCL9, CXCR2, CYP26B1, DAO, DBF4B, DCHS1, DDIT3, DEFB114, DKK1, DMD, DMRT3, DNAJB1, DNM2, DOC2B, DOCK5, DTX3L, DUSP5, E2F5, E2F8, ECT2, EDN1, EDNRB, EEF2, EFNA5, EGF, EHD4, EHMT1, ELANE, EML2, EMP1, ENHO, ENO1, EPHB6, EPO, ERBIN, EREG, ESPL1, EVL, EZH2, F8, FANCA, FAP, FBXL2, FBXO8, FGF23, FGF7, FGFBP1, FIS1, FNIP2, FSHR, FTH1, FTL, FZD9, G6PD, GATA3, GBX2, GCK, GCKR, GFI1, GFM2, GHRHR, GHRL, GHSR, GIP, GLDC, GLI2, GLRB, GLYATL2, GNG2, GNRH1, GOLGA4, GPC2, GPD1, GPER1, GPM6B, GPR161, GPR37, GREM1, GSDMD, H1-10, HAUS3, HCLS1, HELLS, HIBCH, HLA-DQB2, HMGB1, HMGB2, HOXA3, HP, HPS4, HRAS, HSD17B11, HSPA1A, HSPD1, HTR2A, HTT, IARS2, IFIT1, IFNB1, IGF1, IGF1R, IGF2R, IL10, IL12A, IL12RB1, IL27RA, IL36A, IL36RN, ILDR1, INCA1, INPP5B, ISL1, ITGA3, ITGAM, ITPK1, IZUMO1, JAK2, JUN, JUP, KCNK10, KCNMA1, KDM6A, KIT, KITLG, KLF9, KLHDC10, KLHL6, KMT2B, KRTAP2-3, LAMA3, LARS1, LBR, LCE3C, LEMD2, LEP, LGALS3, LGR4, LMAN1, LPAR1, LRP2, LRP4, LRSAM1, LXN, LYAR, MAFF, MAGED1, MAP1S, MAP3K14, MAP6, MAPK12, MAPK3, MAPKBP1, MESP1, METTL14, MIEF1, MIER1, MLXIPL, MT-ND4, MT-ND5, MT1X, MTA2, MTHFD1L, MTHFR, MTMR3, MTNR1A, MTOR, MYL3, MYO15A, MYOD1, MYOM1, NAA10, NADSYN1, NAP1L2, NCAPH2, NCK1, NCSTN, NDFIP1, NDUFA13, NFKBIZ, NINJ1, NIPBL, NKX3-1, NLGN2, NLGN3, NLRP2, NLRP7, NME2, NMI, NOD2, NOS1, NPM1, NPY2R, NR4A2, NRIP1, NRP1, NSMCE4A, NSUN3, NTF3, NTN4, NTRK1, NUGGC, NUP210, OCRL, OPA1, OPLAH, OPRM1, OR10A6, OR10J1, OR4S2, OR52B6, OR56A5, OR5T2, OR6C1, OSM, OXTR, PAH, PAK1, PALM3, PALMD, PCNT, PDE8A, PDE9A, PDZK1, PF4, PGAM4, PGF, PIK3CA, PKDCC, PLA2G2F, PLA2G3, PLA2R1, PLCB1, PLG, PLN, PML, PNPLA2, PON2, POU4F2, PPARG, PPFIA2, PPP1R14D, PPP4C, PRC1, PRDM9, PREX1, PRKAA1, PRKAA2, PRKACB, PRKAR1A, PRKCD, PRKCQ, PRKD2, PRXL2C, PSMA1, PSMB10, PSMD2, PSMD6, PSMD7, PSMD9, PTEN, PTGER4, PTN, PYCARD, RAB40C, RAB5A, RAC2, RACGAP1, RAD23B, RAP2B, RAPGEF2, RB1CC1, RBM28, RBX1, RFC3, RFX6, RHOG, RIOK3, RIPK2, RMND1, ROBO2, RPL23, RPL35, RPS3A, RPS4X, RPS6KA6, RRM1, RRP1B, RSRC1, RXFP3, RYR1, S100A9, S1PR1, SART1, SERPINB13, SFRP1, SGCB, SGO1, SGTA, SHANK1, SHC2, SHOX2, SIPA1L3, SIRT1, SLC11A1, SLC25A34, SLC46A2, SLC7A13, SLCO4C1, SMAD3, SMAD7, SMG7, SMO, SNAP23, SNCA, SOAT2, SOD1, SOHLH1, SPAG16, SPO11, SPRY4, SPTBN5, SRC, SRSF7, STAB1, STAT3, STOML2, SULT1C2, SYNE2, SYT4, SYVN1, TAF9, TARDBP, TASOR, TBCD, TBX2, TFAP2A, TFPI, TGM2, THY1, TMED3, TMEM38A, TMOD4, TMPRSS2, TNF, TNFRSF1B, TNFSF14, TNNT2, TNR, TOMM20, TP53, TP63, TRAF2, TRIAP1, TRIM56, TRPV5, TUBB2B, UBE2J1, UBE2K, USP53, VAMP2, VANGL2, VCP, VCY1B, VIL1, WDR11, WFS1, WNK3, WNT10B, WNT2, WNT3A, XRN2, YBX3, YWHAH, YWHAZ, ZBTB16, ZDHHC14, ZEB1, ZNF385A, ZNF675
Column: bt-30-1-98-supple2.xlsx-GO_BP-Unnamed_290

Genes (454): ABCA1, ABL1, ABL2, ACTC1, ACTR3C, ADAM17, ADAM2, ADAMTS1, ADCY4, ADIPOR1, AGER, AGRN, AGTR2, AKT1, ALAD, ALDH1A3, ANGPTL3, ANOS1, APCS, APOA1, APOBEC3H, APOE, APTX, ARAF, ARG1, ARHGAP21, ARHGEF9, ARL6IP4, ATF5, ATP10A, ATP5F1A, ATP5PB, ATP6V0D2, ATP7A, ATP8A2, AXIN2, BANK1, BCAS3, BCL10, BCL2, BMAL1, BMP1, BMP6, BMPR1B, BMPR2, BNIP3, BST1, BTG2, BUB1, C3, C3AR1, CACNA1G, CACNA2D2, CADM4, CALHM1, CAMK4, CANX, CAPN3, CASR, CCKAR, CCND1, CCR10, CD200R1L, CD38, CD3D, CD79A, CDK5R1, CDK5RAP2, CDK5RAP3, CELA1, CH25H, CLDN6, CLEC16A, CLIC4, CLTRN, COTL1, CRTAM, CTNNBIP1, CTSZ, CXCL6, CYFIP2, DAB2IP, DCDC2, DDHD1, DDX3X, DDX56, DEF8, DEFA1B, DEFB126, DGAT2, DICER1, DLG1, DLGAP5, DMRTA2, DNAJA3, DNM2, DOC2A, DPH1, DRD1, DRD2, DSTYK, DTL, DUS1L, DUSP6, DYRK3, E2F6, EDN1, EDNRB, EFNA5, EGFR, EGLN1, EHD2, EIF4A3, EIF4G1, ELF1, EMP2, EP300, EPO, ERBB2, ERI2, F2, FABP5, FADS2, FAIM2, FANCD2, FBXL13, FBXL22, FBXO5, FBXO6, FFAR2, FGF1, FGF10, FGF20, FIP1L1, FXN, FXYD2, FZR1, GAPDH, GATA4, GCDH, GCKR, GCNT1, GFI1, GFPT2, GHSR, GIP, GIPR, GLA, GLB1, GLI2, GLI3, GLP1R, GOLGA3, GOT1, GPR37L1, GRIP1, GRK2, GRK5, GRM1, GSK3B, GTSE1, HDAC1, HECTD1, HEY1, HFE, HK2, HLA-DRA, HMGN1, HMOX1, HOXA3, HOXA5, HRC, HRH1, HSD17B14, HSPA1B, HTN1, HTR2B, HTRA1, HYAL2, ICA1, IFIH1, IFNAR1, IFNG, IGF2, IGFBP1, IHH, IL12B, IL15, IL18, IL9R, INPP5E, ITGA2, ITGAM, ITGAV, ITGB2, ITPA, ITPR1, JARID2, KAT2A, KCNA5, KCNE5, KCNMB1, KCNU1, KCTD2, KDM1A, KEAP1, KIF14, KMT2C, LAMA4, LATS1, LCAT, LCE3E, LEF1, LGALS9, LIF, LONRF1, LPAR1, LRCH1, LRP2, LRP4, LTK, LUM, LYAR, M6PR, MAGEA2, MAPK3, MAPKAPK5, MAPT, MEGF8, MIF, MSN, MSTN, MT-ND6, MT2A, MTMR2, MTNR1B, MTOR, MTTP, MYADM, MYF5, MYL4, MYOG, NAA10, NBN, NDUFAF1, NFATC1, NINJ2, NOX5, NPLOC4, NPPC, NPY5R, NR4A3, NRP1, NSD2, NTRK2, NTRK3, NUP155, NUP62, NUPR2, OPRD1, OPRM1, OR10A6, OR2AT4, OR4C6, OR4X1, OR5T2, OR6C75, OR8H1, OTULIN, OVGP1, P2RX4, P2RX7, P2RY1, PABPC1, PAFAH1B2, PAK2, PAM16, PANK4, PARP9, PCK1, PDE9A, PDGFB, PDGFD, PDHA1, PER3, PEX26, PF4V1, PFN1, PHLDB1, PHYH, PICALM, PIK3CA, PIK3R1, PITX2, PKIA, PLCL2, PLEK, PML, PNP, POM121L12, PPFIA1, PPP2CA, PPP2R2D, PRCP, PRDM6, PRKAB2, PRKACG, PRKAR1B, PRKCZ, PRKD2, PRPF6, PRR9, PSEN1, PSMA2, PSMB8, PSMD10, PSMD3, PSMD8, PSMF1, PSMG2, PTGS2, PTPRC, PTPRK, PXK, RAB20, RAB3GAP1, RAB7B, RAB8B, RAF1, RAN, RAP2C, RAPGEFL1, RARA, RARG, RBM15, RBM38, RDH8, RFC4, RIPK2, RNF8, ROPN1B, RPS4X, RPS4Y1, RPS6KA4, RXRA, RYBP, RYK, RYR2, S100A12, SARM1, SEC16B, SEMA3B, SEMA4C, SENP1, SESN2, SFN, SFRP1, SFSWAP, SGCD, SH3GL2, SH3PXD2B, SHC1, SHH, SHISA6, SIAH3, SLAIN2, SLC9A1, SLC9C1, SLIT2, SMAD4, SNAI3, SNX9, SOCS2, SOD1, SOX2, SOX9, SPAG16, SPAG9, SPATA46, SRCIN1, SRD5A1, SRGN, SRI, SS18L2, SSH1, ST6GAL2, STC1, STK11, STK26, STK39, STMN1, STOX1, STPG4, STXBP5L, SULF2, SULT2B1, SUMF2, SYNE3, SYNGAP1, TAF7, TASOR, TCF4, TCF7L1, TCL1A, TECRL, TFF1, THBS1, THOC1, TIGAR, TIMP1, TLR2, TMOD3, TNFSF11, TNNT3, TNR, TOMM7, TOMM70, TP53BP2, TPR, TRAF2, TRAF6, TREM2, TRIB3, TRIM32, TRPC5, TRPM1, TRPM4, TSG101, TSHZ3, TSPYL5, TSR1, TTK, TUBD1, TUT7, ULK2, USH2A, VAMP7, VASH2, VKORC1, VPS37B, VSTM2A, WAS, WDR41, WNK2, WNT11, WNT3, WNT4, WWOX, ZBTB16, ZBTB48, ZC3H8, ZEB1, ZFP91, ZNF655
Column: bt-30-1-98-supple2.xlsx-GO_BP-Unnamed_291

Genes (452): A2M, ABCC8, ABCD1, ACTN4, ADGRL3, AGAP9, AGO3, AIF1, AIFM1, AKAP8L, AKT2, ALOX15, ANAPC13, ANGPT1, ANGPT2, ANK2, ANXA5, AP4E1, AP4M1, APLN, APOA4, APOD, APP, APTX, ARG2, ARHGEF7, ARRB1, ARRDC3, ATF4, ATM, ATP1A1, ATP6V1B1, ATP6V1C2, ATP7B, ATP8B2, AXIN1, BAG5, BARD1, BARX1, BAX, BCL2, BDH2, BDNF, BEST2, BIN1, BIN3, BRCC3, BRSK2, BST2, BTRC, BUB1B, C1QTNF12, C4A, C5, CACNA2D4, CALCR, CAPRIN1, CASP2, CASP5, CCRL2, CD1D, CD3E, CD40, CD81, CDC25A, CDC45, CDC50A, CDC50B, CDK1, CDY1B, CDY2B, CEP120, CFLAR, CLDN1, CLIC4, CLRN1, CNNM4, CNOT1, CNOT12, CNOT3, COMMD3, CRNKL1, CSGALNACT1, CTTNBP2NL, CX3CL1, CXCL10, CYB5R4, CYBA, CYP4A11, CYP7B1, DDX5, DECR1, DEFB114, DLG3, DLL1, DLL4, DNM2, DPH2, DPP6, DRD2, DRD3, DTD2, DTL, DUSP7, DYSF, E2F1, E4F1, EBPL, EDN2, EDN3, EGF, EGFR, EGR1, ELANE, ELF2, ELP4, EMP3, EOMES, ERBB3, EVL, F2R, F2RL3, FABP9, FANCA, FAP, FAT1, FBXL20, FBXO5, FBXW7, FDX1, FEN1, FEZF1, FGF2, FGF21, FKBP1B, FLT4, FOLR1, FOXC1, FOXJ1, FSCN1, FSHR, FSTL4, FTL, FUOM, FYN, FZR1, GABPA, GATA6, GCKR, GCNT2, GDPD4, GGNBP2, GGT1, GJA1, GJB2, GJD4, GLI3, GLRA1, GNAI2, GOSR1, GOT2, GPC1, GPR32, GPSM2, GPX1, GRK3, GRM4, HDAC2, HEYL, HIP1, HLA-DRB1, HM13, HMGA1, HMGB1, HMOX2, HOXA7, HPCA, HRAS, HRH2, HSP90B1, HSPA5, HTN3, HTR1B, HTR2C, HYAL3, ICAM2, ICOS, IFNL2, IFNW1, IFT88, IGFBP2, IGFBP3, IL10, IL12RB1, IL17RB, IL20RB, IL25, IL4R, ILF3, INPP5K, INTS9, IRGM, IRX3, ITGAL, ITGB1, ITGB2, ITIH1, ITPKA, ITPKB, ITPR2, JKAMP, KANK1, KCNC1, KCNN2, KDSR, KLF4, KPNB1, KRT26, LAMA5, LAT, LATS2, LCP1, LDLR, LHX1, LHX2, LIN28A, LOC102724197, LOXL3, LRP5, LRP6, LYN, MADD, MAFK, MAN1A1, MAP3K9, MAPK13, MAPK15, MAPT, MARK1, MC3R, MFN2, MLKL, MRPL43, MSX1, MT1A, MT3, MTFP1, MTMR3, MTR, MTREX, MUSK, MYF6, MYH3, MYOZ2, MYPOP, NBAS, NCK1, NCS1, NECAB2, NEK10, NFATC2, NGDN, NGEF, NHP2, NIN, NLGN3, NLRP10, NOS1AP, NOS3, NPPA, NPR2, NPTN, NR0B1, NR1H4, NR2F6, NRAP, NTRK3, NUCKS1, NUP93, NUPR1, OGT, OPRK1, OR10A2, OR4X1, OR5D14, OR6C76, OR8B8, OR8K3, OSGEPL1, OTC, OTUB1, P2RX1, P2RX7, P2RY1, PAFAH1B1, PAFAH1B3, PAK3, PAX8, PCK2, PCSK1, PDCD4, PDGFD, PDGFRA, PDXP, PELI1, PENK, PER2, PFN2, PHC2, PICALM, PIGT, PIH1D1, PIK3CB, PIK3R1, PINK1, PJA2, PKIA, PKIB, PKP1, PLA2G12A, PLA2G1B, PLCB1, PLCE1, PLK1, POLA2, POLR3B, POPDC2, PPP1R15A, PPP2CA, PPP2R1A, PRKAA1, PRKAR2A, PRKN, PROM1, PROS1, PSEN2, PSMA1, PSMA3, PSMB9, PSMC1, PSMD4, PSMD9, PTCD3, PTGS2, PTK2, PTPRM, RAB11A, RAG1, RANGAP1, RAP1A, RARB, RASAL3, RFC5, RFK, RFNG, RHOU, RIC1, RPS4Y1, RPS5, RUFY2, RUNX1, S100B, S1PR3, SACK1H, SALL1, SCG2, SEH1L, SEMA3E, SEMA4C, SEMA5B, SEMA7A, SGCG, SGMS1, SH3D19, SHROOM2, SIGLEC9, SIX4, SKI, SLC27A1, SLC43A1, SLC4A10, SLC7A11, SLC8A1, SLC9A1, SLX1A, SMC3, SNAI2, SNX9, SOX1, SOX10, SOX7, SP1, SPATA2, SPTA1, SRC, SSH3, STAR, STK3, STK39, SULT2A1, SYMPK, TAL1, TAPBP, TARDBP, TAT, TBC1D23, TCF3, TFAP2A, TFR2, TGFB1, TIMELESS, TIMP1, TIMP2, TLR3, TLR9, TMEM106B, TMEM129, TMEM138, TMEM231, TMOD2, TMSB15B, TNFRSF11A, TNIK, TPM1, TRA2B, TRAF2, TRAF6, TRIM27, TRMT10A, TRPC1, TRUB2, TSC1, TTK, TUBE1, TWIST1, TXNDC12, UBA52, VAMP7, VGLL2, VPS18, VRK3, WIPF1, WNT3A, WNT5A, WNT9A, WT1, WWC1, XCL1, ZC3H12A, ZDHHC11, ZNF385A, ZNF622
Column: bt-30-1-98-supple2.xlsx-GO_BP-Unnamed_292

Genes (451): AATF, ABL1, ABT1, ACP4, ACTB, ACTG1, ADGRA2, ADRB2, AGO1, AGO4, AGXT, AKT1, ALDH1A2, ALDH3B1, ALKBH5, ANAPC11, ANAPC5, ANG, ANK2, ANKRD1, ANO6, APOM, APPL2, ARF1, ARHGAP23, ARHGAP9, ARHGEF2, ARID4A, ARID5B, ARNT, ASTN1, ATM, ATMIN, ATP10D, ATP1A2, ATP5MC1, BAMBI, BAX, BCL10, BCL9L, BIK, BIN1, BMP2, BOD1, BRIP1, BSCL2, BST1, BST2, C4A, C4B, CADM4, CALM1, CALR, CAMP, CAMSAP3, CASP1, CASP2, CCNY, CD151, CD2, CD3G, CD40LG, CDC25C, CDC6, CDK1, CENPL, CEP97, CHCHD10, CHMP1A, CHMP1B, CLDN9, CNOT4, CNOT6L, CPEB3, CRB1, CSKMT, CX3CL1, CXCL10, CXCL12, CXCR2, CYFIP1, CYFIP2, CYP4F2, DAB2IP, DCAF12, DDA1, DDIAS, DDX27, DHRS7B, DLG4, DOCK1, DOP1B, DPYD, DRAM1, DRAXIN, DRD3, DRD4, DUSP16, DUSP8, EBF1, EDN1, EDN3, EDNRA, EGFR, EGLN1, EGR1, EID1, EIF2AK2, EIF4G1, ELK1, EMX1, ENPP1, EPO, EPPIN, EPS8L1, ERBB2, ETS1, F13B, F2RL1, FAM111A, FANCD2, FBXO4, FBXW11, FECH, FERMT1, FGF13, FGF18, FGF4, FLNA, FOLR3, FOXD1, FOXP1, FSCN1, FSHB, FYB2, FYN, FZD5, FZD7, G6PC1, GABRA4, GBA1, GCG, GCSH, GDE1, GDF2, GDF6, GJA5, GLDC, GLRA2, GLRX5, GNG3, GNL3L, GNRH1, GORASP1, GPC4, GPD1, GPR27, GPS2, GPX4, GRB2, GRHL2, GRIA1, GRM5, HAVCR2, HCAR2, HDAC4, HERC1, HEY2, HINT2, HLA-DRB3, HMGB2, HMGN5, HMOX1, HNF4A, HNRNPK, HOXA11, HPN, HRG, HSP90AA1, HSPA8, HTR2A, HTRA2, HYAL2, ICAM1, ICAM3, IFNL3, IFT140, IFT56, IGF2R, IGFBP3, IGFBP4, IL10RA, IL15, ING2, IQGAP1, IRF8, ISL1, ITCH, ITGAM, ITGB3, ITIH2, ITPKB, ITPR3, IWS1, JAK2, JPH1, KAT2B, KCNC2, KCNIP3, KCNK18, KCNK6, KCNQ1, KDM1A, KIT, KLHL24, KLK7, KREMEN1, KRT1, KRTAP12-2, LATS1, LCK, LDLR, LEF1, LEP, LGALS9, LGI1, LIMA1, LIN28A, LMX1A, LONP1, LPAR1, LPIN3, LRRC18, LTN1, LZTS3, MAD1L1, MAGEA2B, MAN2A2, MAP1LC3A, MAP2K5, MAP2K6, MAP3K10, MAP3K6, MAS1, MAVS, MCCC1, MCFD2, MCM9, MELTF, MIIP, MMAA, MRNIP, MSX2, MT-CYB, MT1B, MTMR9, MTOR, MYB, MYH6, MYLK, MYO7A, NADK, NCKAP1L, NEDD4, NFATC3, NFKBID, NOTCH1, NPHP3, NRAS, NSDHL, NTN3, NTRK3, NTSR1, NUP160, OR5D13, OR5L1, OR6C2, OR6C70, OR8G1, OR8J1, OXA1L, P2RX3, P2RY1, P2RY6, PAK1, PAXBP1, PCP4, PCSK5, PDGFA, PDGFD, PDHA2, PDPR, PELO, PER2, PEX7, PFKFB1, PGAM2, PHIP, PIGR, PIK3C2A, PIK3CD, PIK3R2, PKP2, PLA2G4A, PNPLA4, POFUT3, POLR3E, POPDC3, PPA2, PPFIA4, PPP1R1A, PPP1R3E, PRAG1, PRKAA2, PRKAG1, PRKAR2B, PRKCD, PROP1, PSMA4, PSMC2, PSMD11, PSMD5, PTGS2, PTN, PTPN1, PTPRN, PXK, RAB1A, RAB9B, RAP1A, RAP1B, RARG, RASAL3, RBM15, RBM22, RBPJ, REG1A, RFX3, RHOA, RILPL1, RIOK2, RNF149, ROBO4, RPL13A, RPL7L1, RPS27L, RPS5, RPS6, RRN3, RSAD1, RUNX3, SAC3D1, SCFD1, SCYL2, SEC22B, SEH1L, SELENOK, SEMA5A, SERPINA1, SGK3, SHARPIN, SHH, SLAMF8, SLC26A3, SLC35G1, SLC9A1, SLC9C1, SMAD2, SMAD4, SMU1, SMURF1, SNAI1, SNX10, SOX15, SOX2, SOX9, SPART, SPDYA, SPI1, SPICE1, SPRED2, SPSB4, SPTA1, SQLE, SQSTM1, SRC, STAT3, STK4, STOX1, STX19, SYCP3, SYT1, TAB2, TARDBP, TBC1D21, TBC1D7, TBC1D9B, TBX3, TCF21, TECR, TERF1, TFAP2B, TFB2M, TFE3, TFPI2, TGFA, TH, TIMP2, TIMP3, TLE5, TLN2, TLR4, TLR9, TMCO1, TMEM161A, TMEM167A, TMEM38B, TNFSF11, TNFSF4, TP53I13, TP53RK, TPM2, TRAF7, TRAT1, TREM2, TRIM15, TRPA1, TRPC3, TSC1, TTN, TUBB2B, TYRO3, UBB, UBE2I, UCN, USP17L2, VAMP7, VDR, VPS33A, VPS4A, WDR12, WDR48, WEE2, WNT10B, WNT11, WNT16, WNT9B, WT1, XRCC6, ZBTB7A, ZEB1
Column: bt-30-1-98-supple2.xlsx-GO_BP-Unnamed_293

Genes (460): A2M, ABL1, ACOD1, ACOT11, ACOX2, ADGRF5, ADNP2, ADPRS, ADTRP, AGTPBP1, ALDOA, ALMS1, ALS2, AMPD3, ANAPC7, ANGPT1, ANK3, ANKLE2, ANKRD1, ANO6, AP1B1, APAF1, APOA2, APP, AQP1, ARFGAP1, ARG1, ARHGAP11B, ARHGAP6, ARHGEF7, ASPG, ATP1A1, ATP2B4, ATP5MC2, AURKA, B3GNT9, BAD, BAX, BCAN, BCL2L12, BMP2, BMP3, BMP4, BNIP3, BRAF, BRD1, C14orf39, C1QBP, C4B, C4BPA, C5AR1, C5AR2, CABIN1, CACYBP, CARHSP1, CASP9, CAT, CBFB, CCDC136, CCN1, CCNA2, CCNE2, CCNY, CD14, CD247, CD3E, CDC34, CDC40, CDC73, CDKL3, CENPS, CHD7, CHMP5, CKAP2, CLPP, CNOT6L, CNOT7, CNOT9, COX8C, CRADD, CRB2, CRTAM, CTTN, CUBN, CUX2, CXCL9, CYC1, CYLD, CYP27B1, DAB1, DAB2IP, DACT1, DDHD2, DGCR2, DMD, DNAJC27, DOCK2, DPY19L2, DRD1, DRD4, DRG1, DRG2, DSCC1, DUSP9, DYNC2LI1, ECT2, EDN2, EDNRB, EEF2, EGFR, EGR2, EGR3, EIF2AK1, EIF5A, EMD, ENPP3, EPHA2, EPRS1, EPX, ERBB3, ETS1, F2, F3, FAF2, FAH, FAM20A, FBXL15, FBXW12, FBXW7, FCER1G, FER, FEZ2, FEZF2, FFAR4, FGF16, FGF2, FGF7, FLCN, FNBP1L, FNIP1, FOSL1, FOXH1, FOXP3, FRZB, FZD8, G6PD, GABRB1, GBA1, GBX2, GCNT2, GDF2, GDNF, GFPT1, GH1, GHSR, GIGYF2, GIMAP7, GLRB, GLUD1, GLUL, GOSR2, GPATCH3, GPC3, GPER1, GPI, GPIHBP1, GPR171, GPR33, GRHL3, GRIP1, GRN, GSTO1, GSTP1, HDAC3, HLA-DRB4, HMGB3, HOOK2, HOXA3, HOXB3, HPCA, HPS6, HPX, HS6ST3, HSP90AB1, HTR1A, HTR2B, HTRA1, HTRA2, ICAM2, ICMT, ID1, IFNL1, IFT20, IGF1, IGFBP4, IHH, IL10RB, IL18, INAVA, INHBA, INO80D, INPP5E, INPP5J, IPO9, IRF1, IST1, ITGA5, ITGB2, ITIH3, ITPKB, ITPR1, ITSN2, JAK2, JAK3, KCNE2, KCNE4, KCNIP2, KCNIP4, KCNQ2, KCTD6, KDM4D, KDM5A, KIF14, KIF2B, KRTAP12-1, KTI12, LAMTOR3, LEP, LHB, LIF, LIME1, LOX, LRP1, LRRC4C, LUC7L, LZTFL1, MADCAM1, MAG, MAN2A1, MAP3K11, MAP3K13, MECP2, MEF2A, MEIOB, METRNL, MINK1, MRPL39, MSRB3, MT-ND4, MT1E, MTHFD1, MTOR, MTSS1, MUC21, MYH9, MYO1C, MYOG, NAGLU, NDUFA13, NEUROG2, NF1, NFASC, NFE2, NFKB1, NIN, NLGN2, NLRC5, NMUR2, NOTCH4, NPTN, NR4A2, NR5A2, NRROS, NSUN4, NT5M, NTN1, NUMA1, OLR1, OR4N2, OR5D13, OR5D16, OR5D18, OR6C4, OR6T1, OR8U3, OXCT1, P2RX1, P2RX4, P2RX7, P2RY6, PANK2, PAX5, PAXIP1, PCBD1, PCDH12, PCSK2, PDE6A, PDGFRB, PDHB, PFN4, PGLYRP1, PHAF1, PHEX, PHLPP2, PICK1, PIK3C2A, PIK3CG, PIK3R1, PIM3, PIWIL1, PKLR, PLCE1, PLEK, PLOD1, PLP1, POFUT1, POU3F2, PPARG, PPFIA2, PPFIA3, PPP2R1A, PPP2R3C, PRDM2, PRKAB1, PRKAR1A, PRKCB, PRKCD, PRKD2, PRSS2, PSEN1, PSMA5, PSMB4, PSMC3, PSMD10, PSMD12, PSMD13, PSMD6, PSMD7, PSME4, PTCH1, PTGES, PTK2B, PTN, PTPN2, PYGO2, RAB27A, RAB2A, RAET1G, RAP1B, RAPGEF1, RARRES2, RASSF6, RBM41, RCAN1, RELA, RFX4, RGN, RGPD5, RGS18, RHO, RHOA, RICTOR, RIOK2, RNLS, ROBO1, RPS6, RPS7, RRP1B, S1PR1, S1PR3, SAMD4B, SASH3, SDC1, SEMA4C, SEMA6D, SERPINA9, SERPINE2, SFRP1, SH3PXD2B, SHOX2, SIRT7, SLC22A11, SLC2A4, SLC6A1, SLIT2, SLN, SMAD3, SMARCD3, SMC3, SOX3, SOX7, SOX8, SP1, SPCS1, SPINK13, SPRY4, SPTA1, SPTAN1, SPTBN4, SRC, STAT5B, STEAP1, STING1, STK24, STRA6, SULF2, SUMO1, SYK, SYT4, SYT7, TACSTD2, TAF3, TBX5, TCF12, TCTN1, TDG, TENM4, TENT4B, TERF2, TFAP4, TGFB1, THBS1, TIMP3, TIMP4, TIPARP, TMEM88, TMOD1, TMSB4X, TNFSF11, TP53INP1, TP53INP2, TPM3, TRAPPC10, TRPC4, TRPV4, TXK, TXN2, UBC, UBE2D4, UBE2Q2, UBR2, ULK1, UPF3B, USP13, USP44, USP47, USP49, VASP, VEGFA, VIT, WEE2, WNT11, WNT4, WNT5A, XBP1, YOD1, YY1, ZBTB7A, ZFHX3, ZNRF3
Column: bt-30-1-98-supple2.xlsx-GO_BP-Unnamed_294

Genes (451): ABCA1, ABL1, ACAT1, ACER2, ACIN1, ACOX1, ACOX3, ADAMTS12, ADGRB3, ADIPOQ, ADPRM, ADRB2, AGBL4, AGGF1, AGO1, AGO2, AGT, AHR, AHSG, AIF1, ALCAM, ALDH1A1, AMELX, AMFR, ANKRA2, ANKRD1, ANO6, APOBEC3F, APOE, APOL1, APP, APRT, ARAP3, ARHGAP26, ARHGAP6, ARK2C, ARL6IP1, ARV1, ATF1, ATOH1, ATP1A2, ATP1A3, ATP5F1D, ATP5MC3, ATP6V0E1, ATP7A, AVPR1A, B2M, BAIAP3, BIRC2, BMF, BMP4, BRCA1, BRSK1, BTG2, BTRC, C1QA, C2CD3, C4BPA, C4BPB, C6orf120, CALM2, CALM3, CAMSAP2, CASP4, CASP8, CBX6, CCDC66, CCN3, CCND3, CD209, CD2AP, CD36, CD38, CD4, CD74, CDC20, CDC25A, CDC26, CDK16, CDK5R1, CENPI, CENPW, CFAP43, CHMP7, CHRNA10, CHST11, CHST6, CLASP2, CLCF1, CNIH2, COLGALT1, CPLX3, CPLX4, CRB3, CUL7, CXCL17, CYP7B1, DAB2, DAGLB, DBN1, DCAF13, DCPS, DCUN1D4, DDIAS, DDX41, DDX47, DERL2, DFFA, DISC1, DMPK, DOCK3, DRD2, DUSP22, DVL1, DYNC2H1, DYNLT3, E2F8, EDN1, EDN3, EFNA1, EGF, EGR1, EIF3A, EMD, ENPP1, ERBB4, EZR, F2R, FBXL15, FCGR2B, FEZ1, FGB, FGD3, FGF10, FHL3, FLCN, FLT1, FMC1, FMR1, FOXM1, FYN, FYTTD1, FZD4, FZD9, G6PD, GABRG3, GALNT3, GEM, GFAP, GGT1, GHR, GHRHR, GJB2, GJD4, GLB1, GMIP, GNA11, GNA12, GNAI1, GNAI3, GPC5, GPLD1, GPR35, GPR4, GRAMD1B, GRB2, GREM1, GRID2, GRIK5, GTF2H1, H3C13, HACL1, HAP1, HAVCR2, HECW2, HELB, HIF3A, HLA-DRB5, HMGN1, HNRNPC, HNRNPK, HOXB7, HP, HPX, HRC, HTR1B, HTR2C, HTT, HYAL1, ICAM3, ID2, IDO1, IDO2, IFT25, IGFBP5, IL11, IL11RA, ILK, INHBB, INPP5J, IRF2, IRGM, IRX3, ITGAV, ITGB6, ITIH4, ITPR2, JAG1, JAK3, JAZF1, JUN, KARS1, KCND3, KCNIP1, KCNQ3, KDM6A, KIF4A, KMO, KREMEN2, KRTAP10-10, KRTAP5-8, LEPROT, LGMN, LHB, LILRA5, LIMK1, LIPC, LMNA, LRP1, LSM14A, LSM7, LTA, LZTS2, MAGI2, MAMSTR, MAP1A, MAP2K6, MAP3K13, MAP4K4, MARVELD3, MBP, MEN1, METTL2B, MLLT6, MNAT1, MRPS21, MT-ND5, MT1F, MTHFR, MTMR6, MYH10, MYO5A, MYOC, NCOA5, NEK2, NIBAN2, NIPBL, NNT, NOD2, NOX4, NR1D1, NR2F1, NR2F6, NR5A1, NRAS, NRP1, NSUN5, NTNG1, NUB1, NUP133, NUPR1, NUSAP1, OAZ1, OR10A3, OR4K2, OR5AS1, OR5D16, OR5M3, OR5W2, OR8S1, ORC1, ORM1, OTULIN, OXR1, OXT, P2RX3, P2RX5, P2RX7, PAK3, PANX1, PCK1, PDE12, PDE5A, PDE6C, PDGFA, PDK1, PEBP1, PELI1, PHEX, PID1, PIK3C2B, PIK3CA, PIK3R1, PIWIL2, PKD1L3, PKM, PKN1, PKP2, PLA2G10, POMGNT2, POU4F1, PPFIA1, PPP1R16B, PPP1R2, PRDM1, PREPL, PRKAB2, PRKAG3, PRKAR1B, PRKCB, PRKCG, PROK1, PSMA1, PSMA6, PSMC4, PSMD13, PSMD8, PSME1, PTK2B, PTPRA, PURA, RAB3D, RAB8A, RAC1, RAD23A, RAPGEF1, RASIP1, RBBP5, RBBP6, RBM22, RGL2, RHOA, RING1, RNF212, ROBO1, ROBO2, RP1, RPS7, RPS8, RPSA, RPUSD1, SASH3, SCAMP5, SCGB1A1, SCIN, SCRIB, SCUBE1, SCX, SEC14L1, SEMA3F, SEMA3G, SERP1, SERPINF2, SERPING1, SETD7, SH3RF2, SHLD2, SIN3B, SLC26A2, SLC38A9, SLC5A12, SLC6A4, SLC9A1, SLF1, SMAD4, SMN1, SMPD2, SNCA, SNX10, SOCS1, SOD1, SP100, SPOUT1, SPTAN1, SPTB, SRC, SRD5A1, SSH3, STAT5B, STXBP4, STYX, SULT1E1, SUPT20H, SYBU, SYNJ2BP, TAOK3, TAPT1, TBC1D23, TBCCD1, TBX21, TBXA2R, TESC, TET1, TEX14, TGFB1, TGFB2, TGFB3, TIAM1, TIMP4, TMEM120A, TMEM161A, TMF1, TNFRSF12A, TNFRSF21, TNFSF14, TNNT1, TPM4, TRAM1, TRIM46, TRIP12, TRPC5, TRPM4, TSPO, TSSK4, TXNDC8, TYK2, TYRO3, UBE2D1, UBL5, UBR5, UCN, UIMC1, USP17L2, USP22, USP28, USP8, VAV1, VPS51, VWC2, WDR33, WEE2, WNK1, XCR1, XRCC5, YPEL3, ZBED3, ZFP36, ZFP41, ZNF502, ZP3
Column: bt-30-1-98-supple2.xlsx-GO_BP-Unnamed_295

Genes (453): ABL1, ACP2, ACTG1, ACTG2, ACTN4, ADPRS, ADRB2, AGER, AGK, AGT, AHNAK2, AIF1, AKR1B10, ALKAL2, ALKBH7, ALOX15B, AMN, ANGPT4, ANKRD1, ANKZF1, AP2B1, AP3B1, APBB1, APLF, APOH, AR, AREG, ARF6, ARHGAP28, ARRB1, ASPHD1, ATF4, ATP1A4, ATP5F1B, ATP5ME, ATP5MGL, ATP6V0D2, AVP, AXL, B9D1, BAG5, BBIP1, BCAS3, BCR, BIRC3, BMP4, BMP5, BMP6, BMP8A, BRCA1, C1QA, C1QTNF12, C4BPB, CALM3, CAPN2, CARD10, CARD11, CASP5, CASP9, CATSPERD, CBLC, CD19, CD27, CD5, CD74, CD79A, CDC25B, CDC73, CDK14, CEACAM6, CEP120, CFAP157, CHMP2A, CHMP5, CHORDC1, CIAO3, CLSTN2, CNNM2, CRBN, CTTN, CUL1, CWC15, CXCL14, CXCR3, DAG1, DBNDD2, DCAF10, DCLK1, DECR2, DENND1A, DENR, DFFB, DISC1, DMRTA1, DPY19L1, DRD2, DRD3, DVL2, EDN3, EDNRA, EEF2, EFNA2, EFNA5, EGFR, EGR3, EHD3, EIF2AK3, EIF4G1, ELANE, EMC10, EME2, EMP2, ENPP3, ERCC2, EREG, ERRFI1, ESYT2, F2RL1, F2RL3, FA2H, FABP1, FADD, FADS1, FAM13B, FANCM, FAP, FBXO31, FCAR, FGD2, FGF1, FGFR2, FHIT, FKBP15, FLCN, FLVCR1, FOSL1, FOSL2, FPR1, FUOM, FYN, FZD4, FZD8, G6PD, GCLC, GCNT1, GCNT4, GDNF, GFI1, GFUS, GIP, GNA15, GNAI2, GNAO1, GNB1, GPC2, GPSM2, H2BC1, HAO1, HBEGF, HECW1, HEPACAM, HGS, HID1, HIF1A, HMGA1, HMGB1, HMHB1, HNRNPD, HOOK1, HOXD11, HPR, HRG, HSD17B6, HTR1D, IAPP, ICAM1, ICAM4, ID3, IFT172, IGFBP6, IHH, IKBKG, IL11RA, IL1A, IL26, IL36RN, INHBA, INPP5B, INS, IRF3, IRS2, IRX1, ITGB1, ITIH4, ITPR3, JAK2, JOSD1, KALRN, KCNE1, KCNS1, KCTD10, KCTD17, KCTD7, KDM4A, KDR, KIRREL3, KLK7, KMT5A, KPNB1, LACRT, LEP, LIF, LPAR1, LRRC8A, LTA, LYN, MACROH2A1, MAGEA2B, MAP1B, MAP3K21, MAPK8IP3, MARCO, MC4R, MEIOC, METTL16, MEX3D, MFNG, MGAT5, MLH1, MOS, MPIG6B, MRAS, MT-ND6, MT1G, MTMR7, MTMR8, MYBPC1, MYO1E, MYOM2, NAGLU, NEDD4L, NEK5, NEUROD1, NEUROG1, NEUROG3, NFATC4, NFE2L1, NHLRC3, NLRC3, NLRP2, NPTXR, NR1H2, NR2F2, NR5A1, NRG1, NSD2, NT5M, NUP155, NUP54, OAZ2, ODF2, OMG, OR10D3, OR4Q2, OR5M8, OR5W2, OR6S1, OR8H2, OR8K5, ORM2, OVOL1, OVOL2, OXTR, P2RX4, P2RX7, PABPC1, PABPC1L, PAFAH1B1, PAK1, PCK2, PDE2A, PDGFRA, PDK2, PEA15, PEAR1, PIH1D1, PIK3C3, PIK3CB, PIK3CG, PIK3R2, PKIB, PLA2G1B, PLS1, PLXND1, POU1F1, POU4F2, PPFIA3, PPP3CA, PPT1, PRCC, PRCP, PRDM11, PRDM12, PRKACA, PRKAR2A, PRKCZ, PRKN, PRSS1, PSMA2, PSMA7, PSMC5, PSMD11, PSMD9, PSME1, PSME2, PTK2B, PTPN11, PTPRS, RAB23, RAB3A, RAC2, RALB, RASD2, RBM22, RBM23, RBM4, RBP4, RBPJ, RC3H2, RECK, RECQL5, REEP1, RETREG1, RFX6, RGCC, RHOH, RHOT2, RIMS1, RNF175, RNF2, RPA1, RPAIN, RPL19, RPS8, RPS9, RSAD2, SATB2, SCARA5, SEC24C, SEC61G, SEMA3B, SERBP1, SERP1, SERPINA5, SERPING1, SESN2, SETD2, SFRP4, SFTPD, SHISA5, SIPA1L3, SIX1, SLAMF8, SLC25A36, SLC40A1, SLC41A1, SLC5A8, SLCO4C1, SLITRK3, SLX4, SMAD7, SMAP2, SMARCC1, SMN2, SMPDL3B, SNAI1, SNTA1, SOD2, SOSTDC1, SOX17, SP3, SPARC, SPTB, SPTBN1, SQSTM1, SRD5A1, SREBF1, STAC2, STAT5B, STRADA, STX3, SUFU, SULF1, SULT1A2, SUPT20HL2, SYT10, TAF1, TASOR, TBC1D10C, TCAF2, TENM4, TERT, TFIP11, TGFBR1, TGM2, TIMP2, TK1, TMEM100, TMEM14A, TMEM38B, TMOD1, TMTC4, TNF, TNFRSF21, TNFSF11, TNNT2, TP53TG5, TRIB3, TRIM15, TRIM58, TRIM72, TRPC6, TRPC7, TRPM1, TRPV2, TUBB, TUT1, TWSG1, TYRO3, TYROBP, UBAC2, UBE2D3, UBE4A, UFD1, ULK4, UMODL1, UNC119, UPB1, UTP6, UVRAG, UVSSA, VAV2, VLDLR, VPS37D, WDR24, WFDC1, WHRN, WNT3A, XRCC6, YES1, ZBTB7A, ZEB2, ZW10
Column: bt-30-1-98-supple2.xlsx-GO_BP-Unnamed_296

Genes (447): AACS, ABCB1, ABHD12, ABL2, ACSL1, ACTN4, ACVR1, ACVR2B, ADA2, ADAT3, AIF1, AKAP8L, AKR1C3, AKT1, ALG10, ALOXE3, ALX4, AMFR, ANAPC11, ANGPT1, ANK2, ANOS1, ANXA1, ANXA6, AP1AR, APC, APCS, APP, ARF6, ARG1, ARHGAP44, ARHGEF5, ASH1L, ASIP, ASPDH, ATF5, ATIC, ATM, ATP1B1, ATP5F1E, ATP5PF, ATP6V0A4, ATP6V0B, ATP6V0E1, ATP6V1C2, ATP7A, AURKB, B4GALT1, BAK1, BAX, BBS10, BCAR1, BHLHE41, BMP10, BMP6, BMP7, BOK, BRAF, BUB3, C14orf39, C1QA, C1QTNF12, C3, C5, C9orf72, CALHM1, CALR, CASC3, CASP14, CASP3, CASQ1, CATIP, CAV1, CCNB1IP1, CD200, CD22, CD38, CD59, CD6, CDC25A, CDC25C, CDC26, CHD7, CHMP4A, CHMP7, CHPT1, CLASP1, CLEC16A, CNNM4, CNPPD1, CPEB1, CPLX3, CSKMT, CTTN, CUL3, CUX2, CYLD, DAGLB, DCAF1, DGKQ, DISP3, DNAJA1, DNMT1, DRAXIN, DRD4, DTNBP1, DTYMK, DUSP1, DUSP22, DVL3, DYNAP, EDN1, EDNRB, EFNA3, EFNB2, EGF, EGR1, EHMT1, EIF4E, ELANE, ELAVL1, EMP3, EN1, ENTPD7, EPB41L3, EPGN, EPPIN, ERF, ETFBKMT, F3, FADS3, FAM91A1, FAP, FBXO44, FBXW7, FCER1G, FERMT1, FEZF2, FGF2, FHL2, FKTN, FLT3LG, FMR1, FN3KRP, FOLR1, FOSL1, FOXE3, FOXO1, FOXP1, FPR2, FSTL1, FTO, FZD7, GAB1, GABPA, GAD1, GATA1, GCLC, GCLM, GFPT1, GFUS, GGN, GGT7, GIPR, GLIPR1L1, GLIS2, GNAI1, GNRH1, GOLGA8S, GPATCH2, GPC4, GPER1, GPR17, GREM1, GRHL3, GRIK2, GRIN1, GSDME, GTPBP4, HACD3, HBEGF, HEATR1, HIF1A, HIPK2, HNRNPU, HOXD13, HPX, HRC, HRNR, HSD17B7, HSPA2, HTR1E, ICAM1, ID4, IDH2, IFI16, IFITM1, IFT122, IFT20, IKBKB, IL12A, IL1B, INAVA, INSL3, INTS7, IRAK1, IREB2, IRF4, ISL1, ITGB2, IZUMO1, JADE2, JAK2, KALRN, KCNB2, KCNS2, KCNT2, KIF25, KLF15, KLHL22, KMO, LACRT, LAX1, LEP, LGALS1, LILRA5, LNPK, LONP2, LRRC4, LRRK1, LSM1, LTK, LYN, LZTS2, MAG, MAP2, MAP4K3, MCMDC2, METTL21C, METTL22, MFHAS1, MGAT1, MIA3, MIDN, MLLT1, MRPS11, MT1A, MT1H, MTG2, MTMR4, MTOR, MTRF1L, MUC13, MUC20, MYB, MYBPC2, NASP, NAT10, NCKIPSD, NDEL1, NEUROD2, NEUROG1, NF2, NFE2L1, NFKBIE, NLGN1, NOS1AP, NOX4, NSFL1C, NUCKS1, NUDT10, NUP188, OPA1, OPRK1, OPRM1, OR4K13, OR5M11, OR5T2, OR8H2, OR8H3, ORC1, OSBPL2, P2RX1, P2RX7, P2RY8, PA2G4, PAIP2B, PAK2, PAK3, PARPBP, PATE4, PC, PCBD2, PCF11, PCLO, PDE3A, PDE6B, PDGFRB, PDK3, PDXP, PDZD7, PEX2, PGLYRP4, PIK3CD, PIM1, PIN1, PIP4K2A, PKD1L3, PLA2G1B, PLK1, PLS1, POLDIP3, PON1, POU2F2, POU4F3, PPM1A, PPP2CB, PPP3CA, PRDM13, PRDX6, PRKAA1, PRKACB, PRKAG2, PRKCG, PRKCQ, PRKN, PRSS2, PRTG, PSMA3, PSMB1, PSMC6, PSMD10, PSMD12, PSME2, PTPN11, RAB23, RAB3A, RAB3B, RAB43, RAB8A, RAD54L, RAET1G, RAG1, RAPGEF6, RBM38, RCN3, RDH11, RDX, RECQL4, REEP3, REN, RHOU, RICTOR, RIPK1, RIPK2, RNASE10, RNF149, RNF180, RNF19A, RPA2, RPS10, RPS6KA1, RPS6KA5, RPS9, RTF1, RWDD1, SAC3D1, SEMA5A, SERTAD1, SFRP1, SFRP5, SGCA, SKI, SLC25A12, SLC7A10, SLF2, SLITRK5, SMAD4, SNCA, SNRNP70, SOS1, SOX18, SPATA31E1, SPI1, SPINK1, SPO11, SPOPL, SPTBN1, SPTBN2, SRC, SREBF2, SRF, STAT6, STK24, STK39, STMND1, STOML3, STX4, SULT1A1, TAF10, TBC1D10A, TBC1D15, TBC1D2B, TDRD1, TFAP4, TFPI, TGFBR2, THBS1, TIAM1, TICAM2, TK2, TLR8, TMSB4X, TNF, TNFAIP3, TNFRSF10B, TNFRSF12A, TNFRSF21, TNFRSF8, TNFSF14, TNNT3, TOR1AIP2, TRPC5, TRPM2, TRPM7, TSPYL6, TSR1, TTN, UBB, UBL4A, USF1, USP12, USP2, VCAM1, VCP, VEGFA, VIM, VPS35, VTN, WTAP, WWTR1, YBX2, YY1, ZBTB38, ZC3H8, ZMYND10, ZPR1
Column: bt-30-1-98-supple2.xlsx-GO_BP-Unnamed_297

Paper: PMC8724844 (part 86 of 138)
